Source: Rummagene, which extracts columns of genes from supplementary tables. Genes are given as human symbols even where the study used another organism, and not in the table's order.

Genes (2325): A2M, AARD, ABCA1, ABCA12, ABCA2, ABCA4, ABCA6, ABCA8, ABCB9, ABCC12, ABCC5, ABCD1, ABHD1, ABRACL, ACAA1, ACAD11, ACADVL, ACAP1, ACAT2, ACCS, ACER2, ACOD1, ACOT4, ACP4, ACRV1, ACSF2, ACSM5, ACTL7A, ACTL9, ACTN1, ACTRT2, ACVR1B, ADAM2, ADAM32, ADAMTS12, ADAMTS4, ADAMTS7, ADAMTSL2, ADCY10, ADCY5, ADCY7, ADGRA1, ADGRB2, ADGRE1, ADGRL1, ADGRL3, ADGRL4, ADIPOQ, ADM, ADORA2A, ADORA2B, ADORA3, ADRA1B, ADRA2C, ADRB2, AEN, AFG1L, AGA, AGL, AGTR2, AGXT2, AHCYL2, AHR, AHRR, AJUBA, AK4, AK9, AKAP14, AKAP3, AKAP4, AKAP5, AKAP7, AKIP1, AKR1B15, ALAS2, ALDH1L1, ALDH1L2, ALDH3A1, ALDH5A1, ALDH8A1, ALDOA, ALDOC, ALKBH6, ALLC, ALOX5AP, AMH, AMN, AMOTL2, AMPD1, AMPD3, ANG, ANGPTL2, ANGPTL4, ANK1, ANKEF1, ANKMY2, ANKRD1, ANKRD34B, ANKRD37, ANKRD46, ANKRD50, ANKRD60, ANKRD7, ANP32A, ANXA9, APAF1, APBA3, APBB1, APLF, APLP1, APOA4, APOBEC1, APOBEC2, APOC1, APOC3, APOD, APOE, APOLD1, APRT, AQP1, AQP11, AQP2, AQP8, AQP9, ARAF, ARAP3, ARG1, ARHGAP20, ARHGAP32, ARHGAP35, ARHGAP42, ARHGAP5, ARHGDIG, ARHGEF1, ARHGEF19, ARHGEF26, ARHGEF28, ARHGEF4, ARID5B, ARL13A, ARL15, ARL5A, ARL5C, ARL6IP5, ARMC12, ARMC5, ARMH1, ARPP21, ARRDC3, ARRDC4, ARRDC5, ARSG, ARSL, ASAH1, ASB14, ASB2, ASB9, ASCL2, ASCL3, ASGR1, ASIC4, ASIP, ASPA, ASPG, ASPNAT, ATF3, ATF5, ATG16L2, ATL2, ATM, ATN1, ATOH8, ATP11B, ATP1A1, ATP1A2, ATP1A4, ATP2A1, ATP2A2, ATP4A, ATP5F1D, ATP6V0A1, ATP6V0A4, ATP6V1E2, ATP8B1, ATP8B3, ATRX, AUNIP, AVEN, AXL, B3GALT2, B3GAT3, B4GALT1, B4GALT6, B9D1, BAALC, BACE2, BACH1, BAG2, BATF, BBLN, BBOF1, BBS12, BCAM, BCAN, BCL3, BCL6, BCL9L, BCO1, BCO2, BCOR, BCR, BEST1, BET1L, BEX2, BHLHE40, BICC1, BICD1, BID, BIK, BIN1, BIRC3, BLVRB, BMF, BMP2, BMP6, BMP7, BMPR2, BMX, BNC1, BNIP3, BORCS7, BPIFB1, BPIFB6, BSPRY, BST2, BTG2, BZW2, C10orf53, C11orf96, C12orf42, C15orf40, C16orf78, C16orf89, C19orf67, C1QA, C1QB, C1QC, C1QL1, C1R, C1RL, C1S, C1orf105, C1orf141, C1orf146, C1orf185, C1orf87, C2, C20orf144, C21orf91, C22orf23, C22orf39, C3, C3orf18, C3orf22, C4orf17, C4orf46, C5AR1, C6orf118, C7, C8orf34, C8orf74, CA11, CA13, CA8, CABS1, CACFD1, CACNA1E, CACNA2D3, CACNB1, CACNB3, CACNB4, CACNG3, CALML3, CALML4, CAMK2G, CAMK4, CAMKV, CAMP, CAPN12, CAPN6, CAPN8, CAPZA3, CASKIN2, CASP4, CASQ1, CATIP, CATSPER1, CATSPER2, CATSPER3, CATSPER4, CAV2, CBL, CBLN2, CBR3, CBR4, CCDC110, CCDC116, CCDC13, CCDC154, CCDC166, CCDC167, CCDC175, CCDC178, CCDC27, CCDC30, CCDC40, CCDC54, CCDC63, CCDC68, CCDC7, CCDC70, CCDC80, CCDC87, CCDC89, CCER1, CCK, CCL1, CCL11, CCL13, CCL19, CCL2, CCL20, CCL22, CCL4, CCL5, CCL7, CCN1, CCN2, CCN4, CCNG1, CCNL1, CCNL2, CCRL2, CCSAP, CD200, CD248, CD274, CD302, CD36, CD40, CD53, CD6, CD69, CD7, CD70, CD72, CD83, CD8A, CDA, CDC14A, CDC25B, CDC25C, CDC42EP2, CDC42EP4, CDC42EP5, CDC45, CDCA3, CDCP2, CDH17, CDK17, CDK18, CDK6, CDKN1A, CDKN2A, CDKN2B, CDO1, CDR2L, CEACAM16, CEBPD, CEL, CEND1, CENPA, CENPB, CENPU, CEP19, CEP41, CERK, CES1, CFAP100, CFAP107, CFAP157, CFAP161, CFAP184, CFAP210, CFAP263, CFAP276, CFAP36, CFAP43, CFAP45, CFAP53, CFAP73, CFAP77, CFAP90, CFAP95, CFAP97, CFAP97D1, CFB, CFD, CFH, CFHR1, CH25H, CHD2, CHGA, CHI3L1, CHIT1, CHML, CHMP4A, CHRDL2, CHST6, CHST8, CIART, CIB2, CIB4, CILP, CIMAP1A, CIMAP2, CIMIP1, CIMIP2A, CIMIP5, CIMIP6, CINP, CISH, CITED2, CITED4, CKLF, CKMT2, CLBA1, CLCA1, CLCN2, CLCNKA, CLDN1, CLDN22, CLDN23, CLDN4, CLDND2, CLEC10A, CLEC12B, CLEC2A, CLEC4A, CLGN, CLINT1, CLIP2, CLMB, CLMP, CMTM1, CMTM3, CMTM7, CNDP1, CNIH2, CNKSR2, CNN3, CNOT4, CNTLN, CNTNAP1, CNTNAP4, COL12A1, COL15A1, COL1A1, COL1A2, COL20A1, COL23A1, COL4A3, COL5A2, COL6A2, COLGALT2, COLQ, COMP, COQ8A, CORO1A, CORO2B, COX11, COX4I2, COX6B1, CP, CPLX1, CPLX4, CPM, CPNE9, CPT1C, CPXM1, CPZ, CRABP2, CRACD, CRACR2B, CRAMP1, CREB3L1, CREG1, CRH, CRTAM, CRYAB, CRYBG2, CRYGS, CSF2, CSF2RB, CSF3, CSGALNACT2, CSPG5, CSRNP1, CSRP3, CST8, CST9L, CTCFL, CTNNA2, CTNND1, CTSC, CTSE, CTSF, CTSS, CUEDC1, CUL4B, CWH43, CXCL1, CXCL10, CXCL11, CXCL14, CXCL16, CXCL2, CXCL3, CXCL9, CXXC4, CXorf58, CXorf66, CYB561A3, CYB561D1, CYB561D2, CYBA, CYBB, CYBC1, CYGB, CYP1B1, CYP26B1, CYP2E1, CYP2J2, CYP3A5, CYP4F12, CYP4F2, CYP4F8, CYP51A1, CYP7B1, CYRIA, CYSRT1, CYTL1, CYYR1, DAAM2, DAB2, DAPP1, DAW1, DBP, DCAF6, DCBLD1, DCDC2, DCK, DCLK3, DCN, DCT, DCTD, DCUN1D4, DCX, DDAH1, DDN, DDX41, DECR2, DEFB119, DEMA1, DENND2B, DEPP1, DES, DEUP1, DGKA, DGKE, DGUOK, DHCR24, DHCR7, DHRS3, DHRS4, DHX32, DHX9, DIAPH3, DIO2, DKK3, DLGAP1, DLGAP4, DMBX1, DMKN, DMRT2, DMRTA2, DMRTB1, DNAAF19, DNAAF4, DNAH10, DNAH11, DNAH17, DNAH2, DNAH8, DNAI7, DNAJC12, DNAJC27, DNAJC28, DNAJC5, DNAJC5B, DNAJC5G, DNAJC6, DNER, DNMT3B, DOC2A, DOC2B, DPH3, DPP8, DPT, DRC3, DRC5, DRC8, DRC9, DRD2, DRGX, DSE, DSEL, DSG1, DTNB, DUOX2, DUS2, DUSP1, DUSP10, DUSP14, DUSP15, DUSP18, DUSP2, DUSP5, DUSP6, DUSP9, DYNLRB2, DYNLT2, DYRK2, DYRK3, EBI3, EBPL, ECE1, ECEL1, ECHS1, ECRG4, EDN1, EDNRB, EFCAB10, EFCAB3, EFCAB6, EFCAB8, EFCAB9, EFEMP1, EFEMP2, EFNB3, EFS, EGFL6, EGFR, EGLN1, EGLN3, EGR1, EID3, EIF4B, EIF4E3, ELF3, ELFN2, ELOVL2, EME1, EMID1, EMILIN1, EMILIN3, EML2, EMP2, ENO2, ENO4, ENPEP, ENPP2, ENPP7, ENTHD1, ENTPD3, ENTREP1, EPAS1, EPB41L4B, EPHA1, EPHA2, EPHA3, EPHB6, EPHX1, EPPIN, EPS8L2, EPSTI1, EQTN, ERAS, EREG, ERICH3, ERICH6, ERO1A, ERP27, ERRFI1, ESAM, ESYT1, ESYT3, ETFB, ETFBKMT, ETNK1, ETS1, ETV3L, EVX2, EXOC3L4, EYA4, F10, FABP12, FAM110C, FAM161A, FAM162A, FAM163B, FAM168A, FAM181B, FAM187B, FAM209A, FAM20C, FAM217A, FAM217B, FAM219B, FAM228A, FAM24A, FAM43A, FAM50A, FAM50B, FAM53C, FAM81A, FAM81B, FAM89A, FANCM, FANK1, FAP, FARP2, FAS, FBLN1, FBP1, FBXO15, FBXO39, FCER1G, FCGR1A, FCGR2B, FCGR3A, FCGRT, FCHO2, FDXR, FERMT2, FERMT3, FES, FGD5, FGD6, FGF12, FGF21, FGFR1, FGG, FGR, FHDC1, FHL5, FIBIN, FIMP1, FJX1, FKBP10, FKBP11, FLNB, FLNC, FLT3, FLT4, FMO2, FNBP1, FNDC11, FNDC5, FOLR1, FOS, FOSL1, FOSL2, FOXA2, FOXE1, FOXN4, FOXQ1, FOXS1, FREY1, FRMD1, FRZB, FSCB, FSCN2, FSHB, FSIP1, FSTL3, FTMT, FUNDC2, FUS, FYB1, FYB2, FYN, FZD3, G0S2, G6PD, GAA, GABARAPL2, GADD45B, GAL, GALNT13, GALNTL5, GAP43, GAPDH, GAPDHS, GAR1, GARIN1B, GARIN5A, GASK1B, GBE1, GBP1, GBP4, GBP5, GBX2, GCA, GCAT, GCFC2, GCH1, GCHFR, GCLC, GCNT3, GDAP1, GDAP1L1, GDF11, GDF15, GDPD4, GDPD5, GEM, GEN1, GFAP, GFPT2, GFRA2, GGA3, GGT1, GGTA1, GHITM, GHR, GIMAP5, GINM1, GIPC3, GJA1, GJB3, GJB6, GK2, GLCE, GLDN, GLI1, GLIPR1, GLIPR1L1, GLP2R, GLT1D1, GML, GMNN, GMPPA, GMPR, GNB4, GNG12, GNG13, GNGT2, GOLT1B, GOT1, GP1BB, GPBAR1, GPC1, GPC2, GPD2, GPHN, GPI, GPLD1, GPNMB, GPR107, GPR158, GPR160, GPR171, GPR176, GPR183, GPR20, GPR37L1, GPR4, GPR61, GPR62, GPR65, GPR83, GPR84, GPR88, GPRASP1, GPRC5A, GPRIN1, GPRIN3, GPX3, GRAMD1A, GRAMD1C, GRAMD2B, GREM2, GRHL2, GRHPR, GRIA3, GRID2, GRIP2, GRK4, GRK5, GSAP, GSDMD, GSG1, GSG1L, GSTA1, GSTA3, GSTA5, GSTK1, GSTP1, GTF2A1L, GTSF1L, GUCA2A, GULP1, GYPC, GYS1, GYS2, GZMM, H1-0, H1-1, H1-5, H1-6, H1-7, H2BC15, H6PD, HAO2, HAS1, HAUS8, HBB, HBG1, HCAR1, HCFC1R1, HCFC2, HCK, HCST, HDAC11, HDAC5, HDAC8, HEATR4, HEATR6, HEATR9, HEBP1, HECA, HEG1, HEMGN, HEPH, HFE, HGFAC, HHAT, HHEX, HIC1, HIF1A, HIGD1A, HIGD1B, HIP1R, HIPK2, HIRA, HIVEP2, HLA-C, HLA-G, HLX, HMGB4, HMGCS1, HMGN5, HMOX1, HNRNPA2B1, HNRNPA3, HOGA1, HOMER1, HOMEZ, HOOK3, HOPX, HOXA6, HOXD10, HP, HPCAL4, HPN, HPX, HRC, HRK, HS3ST3A1, HS3ST6, HS6ST2, HSD17B1, HSD3B2, HSD3B7, HSPA4, HSPB1, HSPB3, HSPB7, HSPB8, HTR3A, HTRA1, HYDIN, ICA1L, ICAM1, ICAM5, ICOSLG, ID4, IDH2, IDI1, IER2, IER3, IER5, IER5L, IFITM1, IFITM2, IFITM3, IFNA16, IFNGR2, IGF1, IGF1R, IGF2, IGF2BP2, IGFBP3, IGFBP6, IGFLR1, IGSF10, IGSF11, IGSF6, IGSF8, IGSF9, IKBKE, IL10RB, IL12B, IL12RB1, IL13RA1, IL13RA2, IL15RA, IL17F, IL17RB, IL17RD, IL17RE, IL18BP, IL1A, IL1B, IL1RAP, IL1RN, IL23R, IL36B, IL4R, IL6R, IMPACT, INA, INF2, ING3, INHBA, INKA2, INPP5B, INS, INSIG1, INSL6, INSYN1, INVS, IP6K1, IPPK, IQCF5, IQCN, IRAK2, IRAK3, IRGQ, IRS1, IRS2, ITGA10, ITGA5, ITGA7, ITGB1, ITGB2, ITGB5, ITGBL1, ITIH3, ITIH4, ITM2C, ITPKA, ITPRID2, IVNS1ABP, IZUMO1, IZUMO2, JAK2, JAK3, JRK, JUN, JUNB, KANK1, KANK2, KATNAL1, KAZALD1, KCNA7, KCNB1, KCND2, KCNE2, KCNE3, KCNG1, KCNJ12, KCNJ16, KCNJ8, KCNJ9, KCNK13, KCNMB1, KCNMB2, KCNMB4, KCTD15, KDELR1, KDM4E, KDM6B, KHNYN, KIAA1217, KIF1C, KIF26B, KIF27, KIF2B, KIF5B, KIF6, KIF9, KIFC2, KITLG, KLC4, KLF10, KLF2, KLF3, KLF5, KLF6, KLF7, KLF9, KLHDC4, KLHDC8B, KLHL26, KLHL32, KLHL4, KLK9, KNSTRN, KPNA6, KREMEN1, KRT18, KRT23, KRT24, KRT25, KRT8, KY, KYAT1, LAG3, LAMA2, LAMA4, LAMA5, LAMB2, LANCL2, LAPTM4A, LAPTM5, LAYN, LCN2, LCP1, LCTL, LDB3, LDLR, LDLRAD4, LDLRAP1, LEF1, LEFTY1, LEMD2, LGALS4, LGI2, LGI3, LHB, LHX9, LIFR, LIMD2, LIMK2, LIN28A, LIPA, LIPF, LKAAEAR1, LMCD1, LMO1, LNX1, LOX, LOXL1, LOXL4, LPAR1, LPAR6, LPGAT1, LPP, LPXN, LRATD1, LRFN3, LRFN4, LRIG2, LRMDA, LRP2, LRP5, LRRC14, LRRC18, LRRC27, LRRC4B, LRRC52, LRRC56, LRRC63, LRRC71, LRRFIP1, LRTOMT, LSAMP, LTB, LTC4S, LY9, LYPD1, LYPD2, LYVE1, LYZL1, LYZL4, LYZL6, MACO1, MACROD1, MACROH2A1, MAD2L1BP, MAD2L2, MADCAM1, MAFF, MAFK, MAGEB16, MAGEB2, MAGEB5, MAGEE1, MAK, MAN2A1, MANF, MAOA, MAP2K6, MAP3K1, MAP3K2, MAP3K6, MAP3K8, MAPK10, MAPK15, MAPK8IP1, MAPK8IP3, MARCHF11, MARCKS, MARVELD2, MASP2, MAST3, MAST4, MATCAP1, MATN2, MAU2, MB21D2, MBD3L1, MBP, MCAM, MCAT, MCM4, MCM7, MCUR1, MDH1B, MDK, MECP2, MEFV, MEP1B, METRN, MFAP4, MFSD6, MFSD6L, MGARP, MGAT1, MGAT4C, MGAT5, MGLL, MIA, MICU3, MIDEAS, MIDN, MIF4GD, MINAR2, MKLN1, MLC1, MMEL1, MMP12, MMP13, MMP16, MMP24, MMP3, MMP9, MMS22L, MNDA, MNMIP1, MOCOS, MOGAT2, MON1A, MON1B, MORN1, MORN5, MOXD1, MPHOSPH8, MPIG6B, MPP3, MPZL3, MR1, MRGPRF, MRGPRX4, MRO, MRPL43, MS4A14, MS4A6A, MSC, MSH2, MSH4, MSLN, MSMO1, MT-CO3, MT-ND4, MT-ND6, MTARC1, MTFR1, MTHFD2, MTSS2, MUC15, MUSK, MUSTN1, MVP, MYBL1, MYBPC2, MYC, MYLK, MYLK3, MYO18B, MYO5B, MYOC, MYOM2, MYOZ1, MYRIP, MYT1, MZF1, NAA40, NACAD, NAGA, NAGLU, NAGS, NAMPT, NANOS1, NAP1L1, NAPRT, NARF, NASP, NAV2, NCAM2, NCAPH, NCAPH2, NCF1, NCR3, NDRG1, NDUFAF3, NDUFV3, NEB, NEBL, NECTIN1, NEDD4L, NEK1, NEK11, NEK4, NEK6, NEK8, NELL1, NEO1, NEURL3, NFIL3, NFKB2, NFKBIA, NFKBIB, NFKBID, NFKBIE, NFKBIZ, NFRKB, NFX1, NGFR, NIBAN1, NIBAN2, NICOL1, NID2, NIPSNAP3B, NIT2, NKAIN1, NKAIN4, NKD1, NKX3-1, NLGN2, NLK, NLRP4, NME3, NME8, NME9, NMRK1, NNAT, NOAZFP, NOCT, NOG, NOL4, NOS1AP, NOS2, NOTCH1, NOTCH4, NOTUM, NPB, NPM3, NPPA, NPSR1, NPTX2, NPVF, NPW, NPY, NPY1R, NQO1, NQO2, NR1D1, NR1H3, NR2F2, NR4A1, NR4A2, NR5A2, NRAP, NRCAM, NRG3, NRG4, NRTN, NRXN1, NSUN7, NT5C1B, NT5DC1, NTF3, NTRK1, NTRK2, NTRK3, NUB1, NUCB1, NUCB2, NUDT1, NUDT17, NXNL2, NXPH1, NYAP1, OASL, OCSTAMP, ODAD2, ODF1, OGDHL, OLFM1, OLFML1, OLFML2A, OLR1, OMA1, OMD, OPCML, OPHN1, OPLAH, OPN4, OR13C8, OR13F1, OR2AT4, OR4A16, OR4C11, OR52A1, OR5H2, OR6S1, OSBPL10, OSCP1, OSGIN1, OSMR, OTC, OTOS, OTUD4, OVOL2, P2RX3, P2RX4, P2RY12, P2RY6, P4HA1, P4HA2, PACSIN3, PADI3, PAM, PAPOLB, PARD3, PARM1, PARP11, PARP3, PATJ, PATZ1, PAXX, PCDH19, PCDHA2, PCDHB14, PCDHGB7, PCSK1, PCSK9, PDE10A, PDE4B, PDE4C, PDGFA, PDGFRL, PDILT, PDK1, PDLIM1, PDP1, PDP2, PDXDC1, PDYN, PDZD2, PDZK1IP1, PDZRN3, PEAK1, PEBP4, PELI3, PELP1, PEX11A, PEX19, PEX5L, PF4, PFKFB1, PFKL, PFN3, PFN4, PGAP4, PGBD5, PGBDF, PGF, PGK1, PGLYRP3, PHACTR3, PHLDA1, PHLDA2, PHLDB3, PHOSPHO2, PHYHD1, PI15, PIANP, PIBF1, PIERCE1, PIEZO1, PIEZO2, PIH1D2, PIK3C2G, PIK3R3, PIM1, PIM3, PIMREG, PIP5K1C, PIR, PITRM1, PITX2, PIWIL1, PKD2L2, PKDCC, PKDREJ, PKM, PKMYT1, PLA2G10, PLA2G15, PLA2G2A, PLA2G2C, PLA2G7, PLA2R1, PLAAT1, PLAC1, PLAC8, PLAC9, PLAGL1, PLAU, PLAUR, PLCB1, PLCB3, PLCD4, PLCE1, PLCXD1, PLCXD2, PLCZ1, PLD4, PLEKHA3, PLEKHA4, PLEKHD1, PLEKHG2, PLK1, PLK2, PLK3, PLOD2, PLOD3, PLPBP, PLPP3, PLPPR3, PLPPR4, PLSCR1, PLTP, PLXDC1, PLXNB2, PMEL, PMEPA1, PMFBP1, PMVK, PNMA1, PNMA8B, PNOC, PNPLA5, PNRC1, POGLUT3, POLA1, POLD4, POLE2, POLN, POMC, POMGNT2, POSTN, POTEH, POU4F3, POU5F2, PP2D1, PPARGC1B, PPFIBP1, PPIC, PPIL6, PPP1R14C, PPP1R15A, PPP1R18, PPP1R1B, PPP1R3C, PPP2R1A, PPP2R3A, PPP2R5A, PPP3R2, PRAF2, PRAM1, PRAMEF12, PRCP, PRDX3, PRELID2, PRELP, PREPL, PREX1, PRIM2, PRKAA2, PRKAG2, PRKCD, PRKCG, PRKCQ, PRKCZ, PRKN, PROCA1, PRODH2, PROKR2, PROM1, PROS1, PRPH, PRPS1, PRPS1L1, PRR12, PRR15, PRR16, PRR22, PRR27, PRR5L, PRR7, PRRC2C, PRRX1, PRSS12, PRSS21, PRSS53, PRSS54, PSAT1, PSD4, PSMD10, PSMD5, PSME2, PSME4, PSRC1, PSTPIP2, PTER, PTF1A, PTGDS, PTGES, PTGR2, PTGS2, PTHLH, PTK7, PTPN13, PTPN18, PTPN23, PTPRC, PTPRD, PTPRE, PTPRK, PTPRN, PTRHD1, PTX3, PUDP, PXMP4, PYGL, PYGM, QRICH2, RAB13, RAB20, RAB32, RAB33A, RAB38, RAB3IL1, RAB43, RAB6B, RABAC1, RABGAP1, RAD51, RAD51AP1, RADX, RALY, RAMP1, RANBP2, RAPGEF3, RARRES1, RARRES2, RASAL3, RASD2, RASGRP3, RASL12, RASSF4, RASSF7, RBFOX1, RBM44, RBM47, RBM5, RBPMS, RCAN3, RCN3, RDM1, REG3A, RENBP, REP15, RERG, RETREG1, RETREG3, RFLNA, RFLNB, RFTN1, RFX8, RGCC, RGS17, RGS20, RGS3, RGS4, RGS9, RHBDF1, RHBDF2, RHBDL1, RHOB, RHOBTB1, RIC1, RILPL1, RILPL2, RIMBP2, RIN2, RIOK3, RIPK2, RIPOR2, RIPPLY3, RLIM, RMI2, RNASE1, RNASE12, RND1, RND2, RND3, RNF133, RNF148, RNF151, RNF19B, RNF32, RNFT2, ROPN1, ROR2, RORA, RORC, RPA1, RPH3AL, RPL36AL, RPRML, RPS6KA6, RPUSD3, RRAD, RRAGD, RRAS, RRM2, RSPH9, RTKN, RTN4R, RUBCNL, RUNX1, RUNX1T1, RUNX2, RXYLT1, RYBP, S100A16, S1PR2, SACK1E, SACK1H, SALL2, SAMD12, SAMD4A, SAT1, SATL1, SAXO1, SAXO2, SAXO4, SAYSD1, SBSN, SCARA3, SCARA5, SCD, SCIN, SCN10A, SCN1A, SCN5A, SCP2D1, SCRG1, SCT, SCUBE1, SDC4, SDK2, SECISBP2L, SECTM1, SEL1L, SEL1L2, SELENOP, SELENOV, SELENOW, SELP, SEMA3B, SEMA3D, SEMA4B, SEMA7A, SEPTIN10, SEPTIN14, SERHL2, SERINC2, SERPINA3, SERPINA7, SERPINA9, SERPINB11, SERPINB2, SERPINE1, SERPINE2, SERPINF1, SERTAD1, SERTAD4, SERTM1, SESN3, SET, SETD6, SEZ6L, SFXN1, SGCG, SGK2, SGTB, SH2B2, SH3BP2, SH3BP4, SH3GL1, SH3GL3, SH3KBP1, SHANK3, SHCBP1L, SHISA3, SHISA7, SHOC2, SHTN1, SIAE, SIGIRR, SIGLEC1, SIN3A, SIPA1L2, SIRAL2, SIX6, SKOR1, SLAMF7, SLAMF9, SLC11A2, SLC13A5, SLC14A1, SLC16A11, SLC16A3, SLC16A7, SLC17A9, SLC1A1, SLC1A2, SLC1A3, SLC22A14, SLC22A15, SLC23A2, SLC24A3, SLC25A23, SLC25A37, SLC25A48, SLC26A1, SLC26A11, SLC26A3, SLC26A7, SLC27A6, SLC2A1, SLC2A8, SLC30A1, SLC35G6, SLC38A5, SLC38A9, SLC40A1, SLC44A3, SLC45A1, SLC46A1, SLC49A3, SLC4A4, SLC4A5, SLC50A1, SLC51B, SLC52A3, SLC60A2, SLC66A2, SLC6A18, SLC6A4, SLC9C1, SLC9C2, SLCO2A1, SLFN12L, SLX4IP, SMARCA1, SMARCD3, SMCP, SMG6, SMIM23, SMOC2, SMPD1, SMTNL2, SMURF2, SNRK, SNTB1, SNX18, SNX8, SOCS3, SOD2, SOFU1, SOHLH1, SORBS3, SOX18, SOX7, SP2, SPACA1, SPACA3, SPACA4, SPACA7, SPAG16, SPAG6, SPAM1, SPARCL1, SPART, SPATA1, SPATA16, SPATA17, SPATA19, SPATA21, SPATA2L, SPATA3, SPATA4, SPATA45, SPATA46, SPATA6L, SPATA9, SPATC1L, SPEF2, SPEM2, SPESP1, SPIB, SPINT2, SPMAP2, SPMIP10, SPMIP7, SPMIP8, SPN, SPOCD1, SPON1, SPRED3, SPRTN, SPRY1, SPSB1, SPSB4, SPTBN4, SPX, SPZ1, SREBF2, SREK1IP1, SRGAP2, SRPX, SRPX2, SRSF1, SRXN1, SSMEM1, SSX2IP, ST3GAL6, ST6GALNAC2, ST8SIA1, STAC2, STAP2, STAR, STARD4, STARD5, STAT4, STC1, STC2, STK11IP, STK26, STK32B, STKLD1, STRA6, STRA8, STRADB, STX11, STX6, STXBP6, SUFU, SULF1, SUN3, SUN5, SUOX, SUSD3, SUV39H2, SVIP, SWI5, SWSAP1, SYAP1, SYCE1, SYCP1, SYDE2, SYNE1, SYNE3, SYNE4, SYNGR3, SYNPO2, SYPL2, SYT12, SYTL2, TAAR1, TACC3, TAF1A, TAGLN, TANC2, TAP1, TAP2, TAPBP, TAPT1, TBATA, TBC1D1, TBC1D21, TBC1D2B, TBPL1, TBX1, TBX15, TBX18, TBX2, TBX4, TBXAS1, TCEA3, TCEAL3, TCF7L2, TCFL5, TCHP, TDRD1, TDRD12, TDRD6, TDRD9, TEC, TEDC1, TEKT1, TEKT5, TENT5A, TESC, TESMIN, TEX26, TEX38, TFCP2L1, TFPI, TFPI2, TFR2, TGDS, TGFB2, TGFBI, TGFBR2, TGIF1, TGM1, THBD, THEMIS2, THG1L, THNSL1, THSD7B, TIFA, TIMP1, TINAGL1, TIPE2, TJP3, TK1, TKT, TKTL1, TLNRD1, TLR2, TLR5, TM2D1, TM4SF20, TMCO4, TMCO5A, TMEM108, TMEM119, TMEM121, TMEM121B, TMEM150A, TMEM150C, TMEM176A, TMEM190, TMEM196, TMEM200A, TMEM202, TMEM229B, TMEM255B, TMEM256, TMEM268, TMEM35A, TMEM63C, TMEM9, TMOD4, TNF, TNFAIP2, TNFAIP8, TNFRSF11B, TNFRSF1B, TNFRSF21, TNFRSF9, TNFSF14, TNFSF15, TNIP1, TNMD, TNNC1, TNNI3, TNNT1, TNNT3, TNP1, TNP2, TNS4, TNXB, TOMM20L, TOX, TP53INP1, TPI1, TPPP2, TPPP3, TRA2B, TRAF4, TRAIP, TRAPPC10, TRAPPC6A, TREM2, TRIL, TRIM14, TRIM17, TRIM2, TRIM21, TRIM26, TRIM3, TRIM36, TRIM47, TRIM54, TRIM66, TRIM8, TRIOBP, TRIP10, TRIP13, TRNAU1AP, TRPC4, TRPC6, TRPM3, TRPM8, TRRAP, TSC22D4, TSGA13, TSKS, TSKU, TSLP, TSPAN11, TSPAN18, TSPAN4, TSPAN8, TSPYL2, TSSK3, TSSK4, TTC14, TTC21A, TTC29, TTC9, TTC9B, TTLL10, TTLL6, TUBA1A, TUBA8, TUBB2B, TUBB6, TUBD1, TUFT1, TULP2, TXK, TXLNG, TXNDC8, TXNRD1, TYRO3, TYROBP, UAP1L1, UBD, UBL5, UBQLN3, UBXN10, UBXN11, UGCG, UGDH, UGT1A6, UGT2B10, ULK3, UNC119, UNC5B, UNC5CL, UPK1B, UPP1, UQCC5, USHBP1, USP4, USP40, USP42, USP50, USP51, VASN, VASP, VCAM1, VCAN, VEGFA, VGF, VGLL3, VILL, VLDLR, VPS13B, VPS37A, VPS4A, VSIG10, VSIR, VSTM2B, VSTM4, VTN, VWA1, VWA3A, VWA5A, VWC2, VWF, WARS1, WDPCP, WDR38, WDR72, WDR75, WDR88, WDR97, WDSUB1, WFDC1, WFIKKN1, WFIKKN2, WIPI1, WNT10B, WNT2B, WNT3, WNT6, WNT9A, WNT9B, WSCD1, WWC3, WWOX, XCL1, XKR4, YDJC, YEATS4, ZAP70, ZBTB7B, ZC2HC1C, ZC3H11D, ZC3H12A, ZC3H12D, ZC3H13, ZC3HAV1, ZCCHC24, ZCRB1, ZCWPW2, ZDHHC2, ZDHHC22, ZFAND2B, ZFAND4, ZFP36L1, ZFP37, ZFYVE19, ZFYVE9, ZIK1, ZNF175, ZNF296, ZNF395, ZNF43, ZNF474, ZNF512B, ZNF565, ZNF579, ZNF583, ZNF618, ZNF641, ZNF775, ZPBP2, ZSWIM2, ZSWIM4, ZSWIM5, ZYX
Column: pone.0106245.s001.xls-BPA_1_nM_D8-Symbol
Caption: each dose and time point (FC>1.5 with p-value <0.05) is provided as supplementary material (**Table S1**)  List of genes up- or down-regulated at 1 nM and 10 nM BPA (D8, D14 and D21). (XLS)  Click here for additional data file

Genes (1391): A2M, AARD, AATF, ABCA7, ABCC1, ABHD16B, ABHD18, ABHD4, ABL2, ACACA, ACAT2, ACIN1, ACOT12, ACOT4, ACP2, ACSBG1, ACSM2A, ACTA2, ACTG2, ACTL9, ACY3, ADAM10, ADAM23, ADAM9, ADAR, ADAT1, ADCY6, ADCY9, ADD1, ADORA2A, AGBL3, AGPAT5, AGPS, AGT, AHNAK, AHNAK2, AHSP, AK7, AKAP9, AKR1C8, ALAS1, ALDH7A1, ALDOC, ALKBH8, ALPK1, ALX3, AMBRA1, AMY2A, ANGPTL1, ANGPTL2, ANKRD16, ANKRD28, ANKRD37, ANKRD40, ANKRD53, ANO1, ANP32B, ANXA1, AP1M1, AP2M1, APAF1, APBB2, APOB, APOC1, AQP2, ARC, ARFGAP2, ARG1, ARHGAP18, ARHGAP23, ARHGAP35, ARHGEF17, ARHGEF26, ARHGEF3, ARHGEF37, ARMCX2, ARNT2, ARPP21, ASPH, ASPN, ATF2, ATF6, ATG2B, ATMIN, ATN1, ATOH8, ATP10D, ATP11B, ATP13A2, ATP1B2, ATP2A2, ATP5F1E, ATP6V1C2, ATP9B, ATPAF1, ATR, ATXN1L, AUNIP, AURKAIP1, AVP, AVPI1, B3GALT2, B3GALT6, BARX1, BATF, BAZ2A, BBS1, BCAT2, BCDIN3D, BCL10, BCL11A, BCL2L1, BEND5, BEST2, BHMT2, BIRC6, BLTP1, BMP6, BTBD7, BTD, BTN3A3, C10orf120, C11orf52, C19orf53, C1QBP, C1QTNF1, C1QTNF12, C1QTNF5, C1R, C1S, C3, C3orf18, C3orf70, C6orf141, C7orf25, C8orf76, C8orf82, CA2, CABLES2, CABS1, CACNA1F, CACNB4, CACUL1, CALCOCO1, CALHM6, CAMK1D, CAMK2D, CAMSAP2, CAP1, CAPN5, CAPN6, CAPN8, CAPNS2, CARD10, CARHSP1, CASC3, CASP1, CATIP, CATSPER3, CATSPER4, CATSPERG, CAV1, CAV2, CAVIN1, CBARP, CBFA2T3, CBX8, CCDC125, CCDC134, CCDC15, CCDC150, CCDC166, CCDC167, CCDC175, CCDC185, CCDC43, CCDC6, CCDC80, CCK, CCL13, CCL2, CCL5, CCN2, CCN4, CCND2, CCNG2, CCNL1, CCNL2, CCNT2, CCR8, CCR9, CCT6A, CD248, CD5, CD53, CD70, CD74, CD93, CD99L2, CDAN1, CDC42EP5, CDC45, CDH11, CDH13, CDIN1, CDK12, CDK17, CDK2AP1, CDKL3, CDKN1A, CDON, CDYL, CELF3, CELF6, CENPF, CENPK, CEP250, CERS6, CFAP43, CFAP54, CFB, CFTR, CHCHD1, CHCHD10, CHEK1, CHMP4A, CHRNG, CIB2, CIMIP6, CITED1, CKS1B, CLASP1, CLCN2, CLDN12, CLDN16, CLEC12B, CLEC2A, CLEC9A, CLIC5, CLOCK, CLPTM1, CLSTN1, CLYBL, CMBL, CMTR2, CNIH1, CNNM4, CNOT11, CNOT7, CNTFR, CNTN4, COL17A1, COL4A3, COL6A2, COL6A3, COMT, COMTD1, COPS7B, COPS8, CORO1A, COX8A, CP, CPEB4, CPLANE1, CPLX4, CPQ, CPT1B, CPZ, CREB5, CREBBP, CREG1, CRISP1, CROT, CRTC3, CRYAB, CRYBA4, CRYM, CSK, CSNK1D, CSNK1G1, CSRNP3, CST7, CST8, CTNND1, CTRB2, CTSA, CTTN, CUL4B, CXCL10, CXCL16, CXCL2, CYB561A3, CYBA, CYP1A2, CYP2J2, CYP46A1, CYP4A22, CYP4F12, CYTL1, DAG1, DAND5, DAP, DARS1, DBP, DCAF7, DCAF8, DCAKD, DCLRE1A, DCN, DCST1, DCST2, DCT, DCUN1D1, DDT, DDX31, DDX46, DECR1, DEPP1, DERL3, DGCR8, DHRSX, DHX36, DIABLO, DIP2C, DLD, DMRTA2, DMTF1, DMWD, DNAH10, DNAH2, DNAH7, DNAH8, DNAI1, DNAJA2, DNAJC8, DND1, DOK1, DOP1B, DPH3, DPP4, DPY19L3, DRGX, DTX3L, DUSP5, DYDC1, DYNC2H1, DZANK1, ECE1, ECRG4, EDA, EDDM3B, EFCAB12, EFCAB5, EFEMP2, EHMT2, EIF3A, EIF3E, EIF3F, EIF3M, EIF4EBP1, EIF4G2, ELFN2, ELMO2, ELMOD2, ELN, EMB, EME2, EMG1, EML5, EMP2, EMP3, ENC1, ENO4, ENPEP, ENPP2, ENPP3, ENTHD1, ENTPD2, ENTPD3, ENTPD8, ENTREP3, EP400, EPHA2, EPHA5, EPHB2, EPN3, EPS8L2, EPYC, ERCC6, ERF, ERFE, ERICH6, ESRRG, ETS1, ETS2, EVA1B, EVX2, EXOC6, EXTL1, EYA3, EZR, FA2H, FABP4, FADS3, FAM110C, FAM114A2, FAM120C, FAM168A, FAM169A, FAM181B, FAM187B, FAM20B, FAM20C, FAM50B, FAM53C, FAM78A, FAM91A1, FANCG, FAS, FASN, FAU, FBXL15, FBXO3, FETUB, FGF14, FGR, FIBCD1, FIZ1, FKBP2, FKBP9, FKTN, FLNC, FMR1, FN3K, FNBP1, FNBP1L, FNDC8, FOCAD, FOXD4L1, FOXH1, FOXS1, FREM2, FRMD1, FRMD6, FRMD7, FRMD8, FRS2, FSCN3, FSD2, FUBP1, FZD5, FZD8, G2E3, G6PD, GABPB1, GABRA3, GALM, GALNT17, GALNT6, GARIN2, GARIN3, GARIN4, GATM, GBP4, GBP5, GCKR, GCN1, GDF5, GDPD3, GDPD4, GDPD5, GFRA4, GGTA1, GHRL, GIGYF1, GK, GLDN, GLRB, GLRX, GLRX5, GLT6D1, GMEB2, GNA12, GNG10, GNG13, GNRH1, GNS, GOLIM4, GOPC, GP1BB, GPBAR1, GPC1, GPD1, GPM6A, GPR132, GPR137, GPR150, GPR176, GPR19, GPR21, GPR3, GPRC5A, GPRC5C, GPX2, GPX6, GRAMD2A, GRAMD2B, GRB14, GRHL2, GRHL3, GRIN1, GSPT1, GSTA2, GSTA3, GSTA5, GSTP1, GUCY1A1, GZMM, H2AP, HABP2, HACL2, HADHA, HAUS8, HBB, HCFC1, HECA, HECTD4, HEMGN, HERPUD2, HES3, HES7, HEXIM2, HIKESHI, HIP1R, HIPK1, HK1, HK2, HLA-DOB, HMG20A, HNRNPF, HNRNPH2, HOPX, HP, HPRT1, HPX, HRK, HS6ST1, HSD11B1, HSD17B13, HSD3B2, HSFX2, HSPD1, HSPE1, HSPG2, HTR1F, HTR2A, ICAM1, IDH1, IDH2, IER5, IFFO1, IFI30, IFIT2, IFITM1, IFITM3, IFNA16, IFRD1, IGF1, IGF2, IGSF3, IL13RA1, IL13RA2, IL17F, IL1A, IL1RAPL1, IL1RN, IL24, IL3RA, IL9R, IMPDH1, INHA, INPP5A, INTU, IQCF1, ITGB6, ITIH3, ITPK1, IWS1, JAG2, JAM2, JAZF1, JCAD, JMJD7-PLA2G4B, JPT1, KALRN, KANK2, KATNB1, KBTBD4, KCNAB1, KCNK5, KCNT1, KCTD3, KCTD4, KDM2B, KIAA0232, KIAA0319, KISS1, KITLG, KLF13, KLHL12, KLHL2, KLHL21, KLHL22, KLK1, KLK4, KLRB1, KPNA6, KRT33A, KRT76, KRTAP10-8, KYNU, L1CAM, L3MBTL2, LAMA2, LAMP3, LARS2, LASP1, LATS2, LCE1C, LCN2, LDHB, LENG8, LGALS12, LIMA1, LIPA, LITAF, LIX1L, LLGL1, LMAN2L, LMCD1, LMNB1, LMNB2, LMOD3, LPAR1, LPAR2, LPAR5, LRATD1, LRIG2, LRRC1, LRRC28, LRRC4B, LRRC58, LRRC71, LRRC8A, LRRC8E, LRRFIP1, LSAMP, LSR, LTBP3, LTBR, LY6G6C, LY75, M6PR, MAB21L3, MACROD1, MAGED2, MAL2, MAMDC2, MAN1A1, MAN2A1, MAOA, MAP1A, MAP1B, MAP1LC3A, MAP1S, MAP2, MAP2K3, MAP2K4, MAP3K1, MAP3K10, MAP4, MAP7D2, MAPK15, MAPK1IP1L, MAPK4, MAPK8IP1, MAPK8IP3, MATN3, MATR3, MAZ, MC5R, MDK, MDM2, MDM4, ME1, MEAK7, MECOM, MED13L, MED15, METAP2, METRNL, MEX3B, MGARP, MGAT5, MGP, MICALL1, MICU2, MICU3, MIDN, MIER2, MINK1, MMD, MMGT1, MMP11, MMP23B, MMP9, MMS22L, MNDA, MOB1B, MORC1, MORF4L2, MOSPD2, MOSPD3, MPEG1, MPP4, MPZ, MPZL1, MRE11, MRM1, MRPL23, MRPL43, MRPL55, MRPS10, MRPS12, MRPS21, MRPS27, MRPS30, MSLN, MT1E, MTA2, MTCH2, MTCL2, MTERF3, MTHFD2L, MTMR10, MX1, MXD4, MYH1, MYH8, MYLK3, MYO18B, MYO1D, MYO9A, MYO9B, MYOC, MYRF, MYRIP, NAA60, NAGLU, NANOS3, NAP1L3, NCCRP1, NDN, NDRG3, NDUFA13, NDUFB5, NECAP1, NEDD4, NEIL2, NEK4, NEK6, NES, NEXN, NFIA, NFIX, NFKBIA, NHSL3, NIBAN2, NIBAN3, NIM1K, NINJ2, NKAIN4, NME3, NOD1, NODAL, NOL4, NOLC1, NOP2, NOPCHAP1, NPDC1, NPHP1, NPL, NPTN, NPW, NPY2R, NQO2, NR0B1, NR2F1, NR2F6, NR5A1, NRCAM, NRIP3, NRXN3, NSD1, NSD2, NSD3, NT5DC2, NTRK2, NUB1, NUBP2, NUDT7, NXPH3, OAF, OAT, ODAD4, OGN, OIT3, OMD, OR11H4, OR2AK2, OR2W1, OR2W3, OR2Y1, OR4C6, OR51B4, OR52A5, OR6C68, OR8B8, OR8H1, OR8K3, OSBP, OSGEPL1, OTOP2, OTUB2, OTUD1, OTUD7B, OTX1, OXCT2, OXSR1, P2RY4, P4HA1, PABIR2, PACSIN3, PADI4, PAFAH1B3, PAK2, PAK3, PANK3, PAQR8, PARD3, PARG, PARN, PBLD, PBX1, PCBD1, PCDHGA12, PCDHGA9, PCDHGB7, PCMTD2, PCOLCE, PCSK1N, PCSK6, PCYOX1L, PDP1, PDXDC1, PDZRN3, PEX13, PF4, PFN3, PGLYRP3, PGM3, PGRMC1, PHF20L1, PHGDH, PHIP, PHKB, PHLDB1, PHTF2, PI15, PI16, PICK1, PIERCE1, PIGG, PIGU, PIK3CA, PIKFYVE, PIN1, PIP4P2, PIP5K1A, PITX2, PIWIL2, PKD1, PKD2L1, PKMYT1, PKP1, PLA2G1B, PLA2G2A, PLA2G2D, PLA2G2F, PLAC9, PLAUR, PLEC, PLEK2, PLEKHH1, PM20D2, PMEPA1, PMP22, PNP, PNRC1, POGLUT3, POLD2, POLR2E, POSTN, PPIB, PPM1L, PPP1CB, PPP1R15B, PPP1R35, PPP1R3B, PPP1R3C, PPP2R1A, PPP3R1, PPT1, PPTC7, PRDX3, PRDX5, PRELID2, PREX1, PRKD3, PRNP, PRPF18, PRR14, PRRC2C, PRSS23, PRSS37, PSMB4, PSPN, PTDSS1, PTGDR, PTGDS, PTGIS, PTGR1, PTH, PTH1R, PTH2R, PTMS, PTOV1, PTPN5, PTPN6, PTPRE, PTPRS, PTPRU, PTRHD1, PTTG1, PTTG1IP, PUS10, PWWP2A, PWWP3B, QDPR, QRICH1, QSER1, RAB11FIP2, RAB23, RAB34, RAB3D, RAB6A, RANBP1, RAP1A, RASA3, RASAL1, RASGRP3, RASIP1, RASL10A, RASSF4, RBBP4, RBM3, RBM41, REEP6, REG4, RELA, RELL2, RELN, REN, RFC1, RFFL, RFK, RFX8, RGL1, RGS7BP, RHOB, RHOBTB3, RHOQ, RICTOR, RIGI, RILPL2, RIMBP2, RIMS3, RIOK3, RIPOR2, RNASE1, RNASET2, RNF103, RNF14, RNF166, RNF208, RNF213, RNF217, RNPEP, ROBO2, ROCK2, ROMO1, ROS1, RPH3AL, RPL14, RPL23A, RPL28, RPP14, RPS15A, RPS16, RPS19BP1, RSRP1, RTKN, RXFP3, RXRA, S100A11, S100B, SAP18, SARDH, SART3, SBSN, SCAI, SCAP, SCARA3, SCD, SCHIP1, SCN4B, SCPEP1, SEC24B, SEPTIN7, SEPTIN8, SEPTIN9, SERP1, SERPINA5, SERPINB1, SERPINB4, SERPINB6, SERTAD4, SETD7, SETDB1, SEZ6, SF1, SFXN4, SGCA, SGCG, SGSM1, SH3RF2, SHC4, SHPK, SHPRH, SIAE, SIGLEC1, SIRAL2, SKIC2, SLAMF7, SLAMF9, SLC12A3, SLC13A1, SLC16A4, SLC17A4, SLC22A13, SLC22A15, SLC22A23, SLC23A2, SLC25A23, SLC26A1, SLC26A9, SLC35A4, SLC35D4, SLC35H1, SLC39A14, SLC39A4, SLC39A6, SLC3A1, SLC40A1, SLC4A11, SLC4A2, SLC66A3, SLC6A4, SLC7A14, SLC8A1, SLCO2A1, SLCO3A1, SLFN12L, SMARCA4, SMARCC1, SMARCC2, SMG5, SMG6, SMIM20, SMOC1, SMOC2, SMPD1, SMPD2, SMPD4, SMTNL2, SMYD3, SMYD5, SNAPIN, SNRK, SNRNP70, SNRPA, SNRPD2, SNW1, SNX29, SNX32, SOAT1, SOD3, SON, SORBS3, SORCS2, SOX18, SP6, SP9, SPACA6, SPACA9, SPAG6, SPAG9, SPATA17, SPATA18, SPATA2, SPATA21, SPATA2L, SPATA3, SPATA31D1, SPATA32, SPEM1, SPHKAP, SPIN4, SPMIP10, SPMIP4, SPMIP7, SPMIP9, SPOCK2, SPON1, SPOPL, SPPL2C, SPRING1, SPRY1, SPSB4, SPTY2D1, SQSTM1, SRC, SRF, SRPX2, SRR, SRXN1, SSH2, SSH3, SSUH2, ST3GAL1, ST6GALNAC6, STAR, STIM2, STK26, STON2, STRA6, STRA8, STX11, STX16, STX1B, STX6, STX8, STXBP1, SULF2, SUMO2, SVOP, SYDE1, SYNCRIP, SYNE2, SYT5, SYTL5, TAF15, TAF1B, TAF5L, TALDO1, TANC2, TANK, TAS2R10, TAS2R41, TAX1BP1, TBCC, TBCEL, TBR1, TBX19, TBX21, TCEA1, TCEAL8, TCEAL9, TCF21, TCHP, TDRD9, TECRL, TEPSIN, TET1, TET2, TEX264, TFCP2, TFDP2, TFG, TFR2, TGFB2, THAP3, THRA, THUMPD2, TIA1, TIAM1, TIMM21, TIMM23, TIMM44, TIMP1, TLL1, TM2D1, TM9SF2, TMCC3, TMCO1, TMEM151A, TMEM161A, TMEM171, TMEM176B, TMEM190, TMEM200B, TMEM204, TMEM260, TMEM268, TMEM43, TMEM50B, TMEM59L, TMEM63B, TMEM72, TMEM86B, TMT1A, TNFRSF11B, TNFRSF25, TNFRSF9, TNFSF13, TNFSF4, TNIK, TNK2, TNKS, TNKS2, TNNT2, TNP1, TNP2, TNRC18, TNRC6B, TOP3A, TOP6BL, TOX, TP63, TPCN2, TPI1, TPR, TRAK1, TRAPPC10, TREML2, TREX2, TRIM23, TRIM32, TRIM39, TRIM44, TRIM62, TRIOBP, TRIP11, TRPC4, TRPC4AP, TRPM3, TSGA13, TSPAN12, TSPAN17, TSPAN5, TSPO, TTC14, TTC22, TTC3, TTC39A, TTPA, TTR, TTYH2, TUBA8, TXNDC11, U2SURP, UBALD1, UBAP1, UBD, UBE2E3, UBE2L6, UBE2QL1, UBE2V1, UBE4B, UBL3, UCK1, UGGT1, UGT1A6, UGT2B15, UHMK1, UNC119, UNC119B, UNC13B, UNC5B, UNC93B1, UNG, UPF2, UQCC6, URGCP, USP22, USP26, USP32, USP33, USP35, USP40, USP46, UTRN, UVRAG, UVSSA, VASP, VAT1, VCAM1, VEGFA, VGF, VIPR1, VNN1, VPS26C, VPS35, VSIG2, VSTM2A, VWA5B1, VWA7, VWA8, VWC2, VWDE, WASHC5, WDR1, WDR27, WDR45, WDR88, WDR89, WDTC1, WEE2, WFDC1, WLS, WWOX, XIAP, XPO6, XPOT, XPR1, YAE1, YAF2, YIPF3, YJEFN3, YOD1, YPEL4, YTHDC2, ZBBX, ZBTB18, ZBTB26, ZBTB37, ZBTB47, ZBTB8B, ZC4H2, ZCCHC3, ZCCHC7, ZDBF2, ZDHHC13, ZFAND1, ZFAND3, ZFC3H1, ZMYND10, ZNF112, ZNF142, ZNF169, ZNF319, ZNF436, ZNF445, ZNF512, ZNF598, ZNF692, ZNF704, ZNF76, ZNFX1, ZSCAN4, ZZEF1
Column: pone.0106245.s001.xls-BPA_10_nM_D14-Symbol

Paper: PMC4152015
